Paper: PMC9692093
Source: Rummagene, which extracts columns of genes from supplementary tables. Genes are given as human symbols even where the study used another organism, and not in the table's order.

Column: fgene-13-1032286.pdf-0-m6A
Genes (5): IGF2BP3 YTHDF1 ALKBH5 METTL3 FTO

Column: fgene-13-1032286.nxml--RNA_modification_regulators
Caption: regulators and their related mechanisms in the regulation of TMZ tolerance are provided in **Table 1**  The roles of RNA modification in TMZ resistance of gliomasm6AMETTL3FTOALKBH5YTHDF1IGF2BP3m5C—NSUN5A-to-I editingADAR1ADAR3m1Am1A regulators
Genes (8): ADAR METTL3 IGF2BP3 YTHDF1 ALKBH5 NSUN5 ADARB2 FTO
